Paper: PMC10635825
Gene lists read by software from the paper's tables and supplementary files (Rummagene). Names were converted to human gene symbols, whatever the organism studied; row order is not kept.

Column: 41587_2023_1687_MOESM5_ESM.xlsx-GeneSignatures-Gene_Symbol
Caption: Gene sets for 28 signatures used in the classifier
Genes (2371): A2M, AAAS, ABCA2, ABCA3, ABCB1, ABCC2, ABCC3, ABCD2, ABCE1, ABHD2, ABHD6, ABI3BP, ABLIM1, ABTB3, ACAT2, ACBD4, ACD, ACE, ACHE, ACO2, ACOX1, ACOX2, ACOX3, ACP1, ACP2, ACSL1, ACSM1, ACSS1, ACSS2, ACTA1, ACTA2, ACTB, ACTC1, ACTG1, ACTG2, ACTN1, ACTN2, ACTN3, ACTN4, ACTR1A, ADA2, ADAM12, ADAM15, ADAM17, ADAM23, ADAM8, ADAM9, ADAMDEC1, ADAMTS5, ADAR, ADCY9, ADD3, ADGRA2, ADGRL4, ADH1C, ADH4, ADH5, ADH7, ADRA1B, AEBP1, AFF1, AGL, AGO4, AGR2, AGRN, AHCTF1, AHCY, AHR, AIMP2, AK1, AK2, AKAP12, AKAP9, AKR1C2, AKR1C3, AKT2, AKT3, ALAS1, ALCAM, ALDH1A2, ALDH1A3, ALDH2, ALDH3A1, ALDH3A2, ALDH3B1, ALDH9A1, ALDOC, ALMS1, ALOX15B, AMFR, AMH, AMIGO1, AMIGO2, AMMECR1, ANAPC1, ANAPC10, ANAPC11, ANAPC2, ANAPC4, ANAPC5, ANAPC7, ANG, ANGPTL3, ANGPTL4, ANKH, ANKRD2, ANO1, ANP32E, ANPEP, ANTXR2, ANXA1, ANXA10, ANXA13, ANXA2R, ANXA5, ANXA9, AOX1, AP3S1, AP4B1, APBA2, APEX1, APLNR, APLP1, APOA1, APOBEC3G, APOC1, APOC2, APOC3, APOD, APOE, APOH, APOL1, APOL2, APOL3, APOL4, APOL6, APP, AQP9, AREG, ARF4, ARG1, ARG2, ARHGAP31, ARHGAP32, ARHGEF6, ARID5A, ARID5B, ARIH1, ARL3, ARL4A, ARL4C, ARMC2, ARMCX2, ARPC2, ARPP19, ASCL1, ASF1A, ASF1B, ASL, ASS1, ATAD2, ATF3, ATF5, ATG10, ATM, ATOH8, ATP10A, ATP1A3, ATP2A1, ATP2A2, ATP2B4, ATP6AP1, ATR, ATRIP, ATXN2, AURKA, AURKB, AUTS2, AVL9, AVPR1A, B2M, B4GALT1, B9D2, BAG1, BAIAP2, BANK1, BARD1, BASP1, BATF, BATF2, BCAR1, BCAT1, BCL2, BCL2L11, BCL6, BDKRB2, BDNF, BEX4, BGN, BHLHE40, BIN1, BIN2, BIRC3, BIRC5, BLVRB, BMP1, BMP2, BPGM, BPHL, BRCA1, BRCA2, BRMS1L, BST2, BTBD3, BTC, BTG1, BTG3, BTRC, BUB1, BUB1B, BUB3, C11orf21, C1QA, C1QBP, C1R, C1S, C2, C3, C3AR1, C8A, C8B, C8G, C9, CA12, CA2, CAB39L, CACNA1H, CACNA2D2, CACNG1, CAD, CADM1, CADM2, CADM3, CALB2, CALCR, CALD1, CALHM1, CALU, CAMK2A, CAMK2B, CAMK2D, CAMK4, CAMSAP2, CANX, CAP1, CAP2, CAPG, CAPN2, CAPN5, CARMIL1, CASP1, CASP3, CASP4, CASP6, CASP7, CASP8, CASP9, CASQ1, CASQ2, CAT, CAV1, CAV3, CAVIN3, CBL, CBR1, CBR4, CBS, CBX3, CBX5, CBX8, CCL2, CCL20, CCL22, CCL25, CCL5, CCL7, CCN1, CCN2, CCN5, CCNA1, CCNA2, CCNB1, CCNB2, CCND1, CCND2, CCND3, CCNE1, CCNE2, CCNH, CCP110, CCR4, CCR5, CCR7, CCRL2, CCSER2, CCT2, CCT3, CCT4, CCT5, CCT7, CD109, CD200, CD209, CD22, CD247, CD27, CD274, CD276, CD34, CD36, CD37, CD38, CD3E, CD40, CD40LG, CD44, CD47, CD59, CD69, CD74, CD82, CD83, CD86, CD8A, CD9, CD99, CDA, CDADC1, CDC14A, CDC16, CDC20, CDC23, CDC25A, CDC25B, CDC25C, CDC26, CDC27, CDC45, CDC6, CDC7, CDCA3, CDCA8, CDH1, CDH11, CDH13, CDH15, CDH2, CDH3, CDH4, CDH6, CDH8, CDK1, CDK2, CDK4, CDK5RAP2, CDK6, CDK7, CDK8, CDKN1A, CDKN1B, CDKN2A, CDKN2B, CDKN2C, CDKN2D, CDKN3, CDO1, CDSN, CDT1, CELSR2, CEMIP2, CENPA, CENPC, CENPE, CENPH, CENPI, CENPK, CENPL, CENPM, CENPN, CENPO, CENPP, CENPQ, CENPT, CENPU, CEP135, CEP164, CEP192, CEP250, CEP290, CEP41, CEP43, CEP57, CEP63, CEP70, CEP72, CEP76, CERCAM, CES1, CETN2, CFAP92, CFB, CFD, CFH, CFHR2, CFI, CHEK1, CHEK2, CHKA, CHMP7, CHN1, CHPT1, CHRNA1, CHRNB1, CHRNG, CHST8, CIDEA, CIITA, CISH, CIT, CKAP5, CKB, CKM, CKMT2, CKS1B, CKS2, CLASP1, CLDN11, CLDN14, CLDN15, CLDN18, CLDN19, CLDN4, CLDN5, CLDN6, CLDN7, CLDN8, CLDN9, CLEC4A, CLIC3, CLIP1, CLNS1A, CLU, CMKLR1, CMPK2, CMTR1, CNBP, CNDP2, CNN2, CNN3, CNOT9, CNP, CNTN1, CNTRL, COL11A1, COL12A1, COL15A1, COL16A1, COL17A1, COL1A1, COL1A2, COL3A1, COL4A1, COL4A2, COL5A1, COL5A2, COL5A3, COL6A2, COL6A3, COL7A1, COL8A2, COL9A1, COLGALT1, COMP, COMT, COP1, COPA, COPS5, COX5A, COX6A2, COX6C, COX7A1, CPAP, CPB2, CPE, CPEB2, CPN1, CPQ, CRAT, CRB3, CRIP2, CRLF1, CROT, CRP, CRTAM, CRYAB, CRYBG2, CSAD, CSE1L, CSF1, CSF2, CSF2RA, CSF2RB, CSNK1D, CSNK1E, CSRP1, CSRP3, CSTF2, CTCF, CTF1, CTHRC1, CTLA4, CTNNA1, CTNNB1, CTNND1, CTPS1, CTSB, CTSE, CTSH, CTSK, CTSO, CTSS, CTSV, CUL1, CUL9, CX3CL1, CXCL1, CXCL10, CXCL11, CXCL12, CXCL13, CXCL14, CXCL16, CXCL6, CXCL8, CXCL9, CXCR4, CYB5A, CYC1, CYFIP2, CYP17A1, CYP1A1, CYP1A2, CYP26A1, CYP26B1, CYP27A1, CYP2C18, CYP2E1, CYP2J2, CYP2S1, CYP4F11, CYP4F2, CYP51A1, DAB2, DAPK2, DBF4, DCBLD2, DCK, DCLRE1B, DCN, DCT, DCTN1, DCTN2, DCTN3, DCTPP1, DCXR, DDAH2, DDC, DDT, DDX18, DDX21, DDX39A, DDX60, DDX60L, DEK, DENND2B, DENND2D, DEPDC1, DEPDC7, DES, DGKD, DHCR7, DHFR, DHPS, DHRS1, DHRS2, DHRS7, DHX15, DHX16, DHX58, DIAPH3, DIDO1, DKC1, DKK1, DLG1, DLG5, DLGAP5, DMD, DMP1, DMPK, DNA2, DNAJC1, DNAJC12, DNMBP, DNMT1, DOCK2, DONSON, DPEP2, DPP4, DPYD, DPYSL3, DSC1, DSC3, DSCC1, DSN1, DST, DTNA, DTX3L, DUSP14, DUSP2, DUSP4, DUSP6, DUT, DYNC1H1, DYNC1I2, DYNLL1, DYNLT3, DYRK1A, E2F1, E2F2, E2F3, E2F4, E2F5, E2F8, EBP, ECH1, ECHDC2, ECM1, ECM2, EDIL3, EED, EEF1B2, EEIG1, EFEMP2, EFS, EGFR, EGR1, EGR3, EIF1AX, EIF2AK2, EIF2S1, EIF2S2, EIF3B, EIF3D, EIF3J, EIF4A1, EIF4A2, EIF4A3, EIF4E, EIF4E2, EIF4E3, EIF4G1, EIF4G2, EIF4G3, EIF4H, ELF1, ELN, ELOVL5, EMP1, EMP2, EMP3, ENG, ENO2, ENO3, ENPEP, ENTPD5, EPB41L2, EPB41L3, EPHA2, EPHB2, EPHB3, EPHX1, EPRS1, EPSTI1, ERBB3, ERCC6L, EREG, ERH, ERO1A, ERRFI1, ESPL1, ESR1, ETF1, ETFB, ETFDH, ETHE1, ETS1, ETS2, ETV1, ETV4, ETV5, ETV7, EVI5, EVL, EXOC4, EXOSC7, EXOSC8, EZH2, F10, F11, F12, F13A1, F13B, F2, F2RL1, F2RL2, F3, F8, F9, FABP1, FABP3, FABP5, FADS2, FAH, FAIM2, FAM120A, FAM171A1, FAM78A, FAP, FARP1, FAS, FASN, FASTKD4, FBL, FBLN1, FBLN2, FBLN5, FBN1, FBN2, FBP1, FBXO4, FBXO5, FBXO6, FCER1G, FCGR1A, FCMR, FDFT1, FDPS, FEN1, FERMT2, FETUB, FGA, FGD3, FGF2, FGF9, FGFR1, FGFR3, FGG, FGGY, FGL2, FHL1, FKBP1B, FKBP4, FKBP5, FKBP6, FLI1, FLII, FLNA, FLNB, FLNC, FLT4, FMO1, FMO3, FMOD, FN1, FOS, FOSL2, FOXC1, FOXC2, FOXO1, FOXO4, FPR1, FRK, FSCN1, FST, FSTL1, FSTL3, FUCA1, FURIN, FXYD1, FYB1, FYN, FZD8, G0S2, G3BP1, G6PC1, GAA, GABARAPL1, GABARAPL2, GABRA3, GAD1, GADD45A, GADD45B, GADD45G, GAL, GALE, GALNT3, GAMT, GART, GAS1, GBP1, GBP2, GBP4, GBP5, GBP6, GBP7, GCH1, GCKR, GCLC, GCNT2, GDA, GEM, GFPT2, GFUS, GIMAP4, GIMAP7, GINS1, GINS2, GINS3, GINS4, GJA1, GJA5, GJB3, GK, GLA, GLDC, GLIPR1, GLO1, GLRX, GMNN, GMPR, GNAI1, GNAI2, GNAO1, GNB2, GNG11, GNG12, GNG4, GNG8, GNL3, GNMT, GORASP1, GOT2, GP1BA, GP9, GPC1, GPD1L, GPER1, GPNMB, GPR18, GPRC5B, GPX3, GPX7, GPX8, GRAMD2B, GRAP, GRAP2, GRB7, GREM1, GSN, GSPT1, GSR, GSS, GSTA3, GSTM2, GSTM4, GSTO1, GSTT2, GTF2F1, GUCY1A1, GUSB, GYPC, GZMA, H2AC14, H2AC18, H2AC19, H2AC20, H2AC4, H2AC6, H2AC7, H2AC8, H2AX, H2AZ1, H2BC1, H2BC11, H2BC12, H2BC13, H2BC14, H2BC15, H2BC17, H2BC21, H2BC26, H2BC3, H2BC5, H2BC9, H3-4, H4C1, H4C11, H4C12, H4C13, H4C14, H4C15, H4C16, H4C2, H4C3, H4C4, H4C5, H4C6, H4C8, H4C9, HACL1, HADH, HAUS2, HBEGF, HDAC1, HDAC2, HDAC5, HDAC9, HDDC2, HDGF, HELLS, HELZ2, HERC5, HERC6, HES6, HFE, HGFAC, HIF1A, HIVEP2, HJURP, HKDC1, HLA-A, HLA-B, HLA-C, HLA-DMA, HLA-DPA1, HLA-DPB1, HLA-DQA1, HLA-DQA2, HLA-DRB1, HLA-DRB3, HLA-DRB5, HLA-F, HLA-G, HMGA1, HMGB1, HMGB2, HMGB3, HMGCR, HMGCS1, HMGCS2, HMMR, HMOX1, HNF1B, HNF4A, HNRNPA1, HNRNPA2B1, HNRNPA3, HNRNPC, HNRNPD, HNRNPR, HNRNPU, HOMER2, HOXD11, HPN, HPRT1, HR, HRAS, HRC, HRG, HSD11B1, HSD17B2, HSD17B7, HSP90AA1, HSP90AB1, HSPA2, HSPA4L, HSPB2, HSPB8, HSPD1, HSPE1, HTRA1, HUS1, IARS1, ICAM1, ICAM2, ICAM4, ICAM5, ICOS, ID2, IDH1, IDH2, IDI1, IDO1, IFI16, IFI27, IFI30, IFI35, IFI44, IFI44L, IFI6, IFIH1, IFIT1, IFIT2, IFIT3, IFIT5, IFITM1, IFITM2, IFITM3, IFNA1, IFNA10, IFNA14, IFNA16, IFNA17, IFNA2, IFNA21, IFNA4, IFNA5, IFNA6, IFNA7, IFNA8, IFNAR1, IFNAR2, IFNB1, IFNG, IFNGR1, IFNGR2, IFRD1, IGF1, IGF2, IGFBP1, IGFBP2, IGFBP3, IGFBP4, IGFBP7, IGSF1, IKBKG, IKZF1, IKZF2, IL10RA, IL15, IL15RA, IL16, IL17RA, IL17RB, IL18BP, IL18RAP, IL1A, IL1B, IL1R1, IL1RN, IL2RA, IL2RB, IL2RG, IL32, IL33, IL36R, IL4, IL4R, IL6, IL6ST, IL7, IL7R, ILF2, ILF3, IMPA2, IMPDH2, INCENP, ING3, INHBA, INPP5D, INPP5K, INPPL1, INSIG1, IP6K2, IPO7, IRAG2, IRF1, IRF2, IRF3, IRF4, IRF5, IRF6, IRF7, IRF8, IRF9, IRS1, ISCU, ISG15, ISG20, ISOC1, ITGA10, ITGA2, ITGA3, ITGA5, ITGA6, ITGA7, ITGA9, ITGAM, ITGAV, ITGB1, ITGB2, ITGB3, ITGB3BP, ITGB4, ITGB5, ITGB7, ITGBL1, ITIH1, ITIH4, ITPK1, JAG1, JAG2, JAK1, JAK2, JAK3, JAM3, JPT1, JUN, JUP, KARS1, KCNH1, KCNH2, KCNJ8, KCNK5, KCNN4, KCNQ1, KIF18A, KIF18B, KIF20A, KIF22, KIF23, KIF2A, KIF2B, KIF2C, KIF4A, KIF5C, KIFC3, KIT, KLF3, KLF4, KLF5, KLF7, KLHDC4, KLK10, KLK11, KLK8, KLKB1, KLRB1, KLRD1, KLRG1, KLRK1, KNL1, KNTC1, KPNA1, KPNA2, KPNA3, KPNA4, KPNA5, KPNB1, KRT13, KRT19, KRT31, KYNU, LAIR1, LAMA1, LAMA2, LAMA3, LAMB3, LAMC1, LAMC2, LAMP2, LAMP3, LANCL3, LAP3, LAPTM5, LARGE1, LAT2, LATS2, LAYN, LBR, LCAT, LCP1, LCP2, LDB3, LDHA, LDLR, LDLRAP1, LEAP2, LEF1, LEFTY2, LGALS1, LGALS3, LGALS3BP, LGMN, LIF, LIG1, LIMA1, LIN37, LIN52, LIN54, LIN9, LLGL2, LMF1, LMNA, LMNB1, LONP1, LOX, LOXL1, LOXL2, LPAR6, LPIN1, LPIN2, LPL, LRP1, LRPAP1, LRRC15, LSM2, LSM7, LSP1, LSR, LSS, LTA, LTA4H, LTB, LTF, LUC7L3, LUM, LY6E, LY9, LY96, LYAR, LYSMD2, MAD1L1, MAD2L1, MADCAM1, MAFB, MAFF, MAGEE1, MAL2, MALL, MAN1A1, MAN2B2, MAOA, MAP2K5, MAP3K1, MAP3K20, MAP4K1, MAP4K2, MAP7, MAPK11, MAPK12, MAPK13, MAPK14, MAPK3, MAPRE1, MAPRE3, MAPT, MARCHF1, MARCHF6, MASP2, MAST3, MATK, MATN2, MATN3, MAX, MB, MBL2, MBNL3, MCCC2, MCM10, MCM2, MCM3, MCM4, MCM5, MCM6, MCM7, MCM8, MDK, MDM2, MEF2A, MEF2C, MEF2D, MELK, MEP1A, MEST, METTL3, MFAP5, MGAT4A, MGP, MICAL2, MICB, MIS12, MIS18A, MIS18BP1, MKI67, MLH1, MLLT11, MMD, MMP1, MMP10, MMP11, MMP14, MMP15, MMP2, MMP3, MMP7, MMP8, MMP9, MMS22L, MNAT1, MOCS2, MOV10, MPP2, MPPE1, MPZL1, MPZL2, MRAS, MRE11, MRM1, MRPL23, MRPL9, MRPS18B, MSH2, MSN, MSRB2, MST1, MSX1, MT2A, MTHFD1, MTHFD2, MTMR10, MVB12A, MVD, MVK, MVP, MX1, MX2, MXD3, MXRA5, MYB, MYBL2, MYBPC3, MYBPH, MYC, MYCN, MYD88, MYF6, MYH1, MYH10, MYH11, MYH2, MYH3, MYH4, MYH7, MYH8, MYH9, MYL1, MYL11, MYL12B, MYL2, MYL3, MYL4, MYL6B, MYL7, MYL9, MYLK, MYO1C, MYO1F, MYOF, MYOG, MYOM1, MYOM2, MYOZ1, NAA38, NAB2, NAMPT, NAP1L1, NAP1L2, NASP, NAV2, NBL1, NBN, NCAM1, NCAPD2, NCBP1, NCBP2, NCOA3, NCOA7, NCOR2, NDC80, NDEL1, NDRG2, NDUFAB1, NECTIN1, NECTIN2, NECTIN3, NECTIN4, NEDD1, NEDD4, NEGR1, NEK2, NEXN, NF1, NF2, NFASC, NFIL3, NFKB1, NFKB2, NFKBIA, NFS1, NGF, NHERF1, NHERF4, NHP2, NIBAN1, NID2, NIN, NINJ1, NINL, NLGN2, NLGN3, NLRC5, NME1, NMI, NMRK1, NMT1, NMT2, NMU, NNMT, NOD1, NOG, NOLC1, NOP16, NOP56, NOS1, NOTCH1, NOTCH2, NPC1, NPM1, NPY1R, NQO1, NR0B2, NR1H4, NR3C2, NR4A3, NRAP, NRIP1, NRP1, NRTN, NRXN2, NSDHL, NSL1, NT5E, NTM, NUB1, NUDC, NUDT21, NUF2, NUMA1, NUP107, NUP133, NUP153, NUP155, NUP188, NUP205, NUP210, NUP214, NUP35, NUP37, NUP42, NUP43, NUP50, NUP54, NUP58, NUP62, NUP85, NUP88, NUP93, NXF1, NXT1, OAS1, OAS2, OAS3, OASL, OCEL1, ODC1, OFD1, OGFR, OIP5, OLFM1, OLR1, OPN3, ORC1, ORC2, ORC3, ORC4, ORC5, ORC6, OSER1, OVOL2, OXTR, P2RX6, P2RY1, P2RY14, P3H1, PA2G4, PABPC1, PABPC4, PAFAH1B1, PAICS, PALS1, PAN2, PAPSS2, PARD6G, PARP12, PARP14, PARP8, PARP9, PARVA, PBX2, PC, PCBP1, PCDH1, PCM1, PCNA, PCNT, PCOLCE, PCOLCE2, PCP4, PCSK1N, PCSK5, PCYOX1L, PCYT2, PDCD1LG2, PDCD4, PDE4B, PDE4DIP, PDE6B, PDGFA, PDGFB, PDGFRB, PDK3, PDK4, PDLIM3, PDLIM4, PDLIM5, PDLIM7, PDS5B, PDZK1, PECAM1, PEF1, PEG3, PELI1, PEMT, PERP, PEX5, PF4, PFKM, PFKP, PFN1, PFN2, PGAM2, PGD, PGK1, PGLYRP1, PGR, PGRMC1, PHB1, PHB2, PHF11, PHF5A, PIAS1, PICK1, PIGR, PIK3CB, PIK3CD, PIK3R3, PIM1, PIM2, PIN1, PINK1, PITPNC1, PKD1, PKIA, PKMYT1, PKP3, PLA2G4A, PLAAT3, PLAC1, PLAC8, PLAGL2, PLAT, PLAU, PLAUR, PLCG1, PLCL2, PLEK, PLEK2, PLG, PLK1, PLK4, PLOD1, PLOD2, PLOD3, PLSCR1, PLSCR2, PLVAP, PLXNB1, PLXNB2, PMEPA1, PMF1, PML, PMM1, PMP22, PMS2, PMVK, PNN, PNP, PNPT1, PNRC1, POLA1, POLA2, POLD1, POLD2, POLD3, POLD4, POLE, POLE2, POLE3, POLE4, POM121, POP7, POR, POSTN, POT1, POU2AF1, PPARD, PPARG, PPBP, PPFIA4, PPFIBP2, PPIA, PPIB, PPIF, PPM1B, PPM1D, PPM1G, PPP1CC, PPP1R15A, PPP1R3C, PPP1R8, PPP2CA, PPP2CB, PPP2R1A, PPP2R1B, PPP2R2A, PPP2R2C, PPP2R3B, PPP2R5A, PPP2R5B, PPP2R5C, PPP2R5D, PPP2R5E, PPP6R2, PRDM1, PRDX3, PRDX4, PRELID3B, PREP, PRF1, PRG2, PRIM1, PRIM2, PRKACA, PRKAR1B, PRKAR2B, PRKCD, PRKCH, PRKD2, PRKDC, PRKG2, PRLR, PRNP, PROC, PROCR, PROS1, PROZ, PRPF31, PRPS1, PRPS2, PRR5, PRRX1, PRSS2, PRSS23, PSEN2, PSIP1, PSMA1, PSMA2, PSMA3, PSMA4, PSMA5, PSMA6, PSMA7, PSMA8, PSMB1, PSMB10, PSMB2, PSMB3, PSMB4, PSMB5, PSMB6, PSMB7, PSMB8, PSMB9, PSMC1, PSMC2, PSMC3, PSMC3IP, PSMC4, PSMC5, PSMC6, PSMD1, PSMD10, PSMD11, PSMD12, PSMD13, PSMD14, PSMD2, PSMD3, PSMD4, PSMD5, PSMD6, PSMD7, PSMD8, PSMD9, PSME1, PSME2, PSME4, PSMF1, PTAFR, PTBP2, PTCD2, PTEN, PTGDS, PTGER3, PTGES, PTGES3, PTGIS, PTGR1, PTGS2, PTHLH, PTK2, PTP4A3, PTPN1, PTPN2, PTPN4, PTPN6, PTPRC, PTPRR, PTS, PTTG1, PTX3, PVALB, PVR, PWP1, PYCR1, PYGM, QSOX1, RAB31, RABEP1, RABGAP1L, RABIF, RAC1, RAC2, RACGAP1, RACK1, RAD1, RAD17, RAD21, RAD23B, RAD50, RAD51AP1, RAD51C, RAD9A, RAE1, RAN, RANBP1, RANBP2, RANGAP1, RAP1GAP, RAP1GAP2, RAPGEF3, RAPGEF6, RAPGEFL1, RASA1, RASGRP2, RB1, RBBP4, RBBP7, RBBP8, RBCK1, RBL1, RBL2, RBM4, RBP4, RCBTB2, RCC2, REC8, REEP1, REG1A, RELN, REPIN1, RET, RETN, RETREG1, RETSAT, RFC1, RFC2, RFC3, RFC4, RFC5, RGN, RGS14, RGS16, RGS4, RHOB, RHOF, RIGI, RIPK1, RIPK2, RIPOR2, RIT1, RNASEH2A, RNASEL, RNF114, RNF213, RNF31, RNPS1, RPA1, RPA2, RPA3, RPA4, RPL14, RPL18, RPL22, RPL34, RPL6, RPLP0, RPS10, RPS2, RPS27, RPS27A, RPS3, RPS5, RPS6, RPS6KA2, RRAS, RRM1, RRM2, RRP9, RSAD2, RSF1, RSL1D1, RSU1, RTP4, RUNX1, RUNX2, RUVBL1, RUVBL2, RYR1, S100A1, S100A11, S100A13, S100A4, S100A9, SAMD3, SAMD9, SAMD9L, SAMHD1, SAR1B, SAT1, SATB1, SC5D, SCARB1, SCD, SCG2, SCG3, SCG5, SCHIP1, SCML4, SCN1B, SCNN1A, SCUBE2, SDC1, SDC3, SDC4, SDCCAG8, SDK2, SEC13, SECTM1, SEH1L, SELL, SELP, SEMA3B, SERBP1, SERINC5, SERPINA1, SERPINA3, SERPINA5, SERPINA6, SERPINB2, SERPINC1, SERPINE1, SERPINE2, SERPINF1, SERPING1, SERPINH1, SERTAD1, SET, SF3A1, SF3B3, SFMBT2, SFN, SFRP1, SFRP4, SGCA, SGCB, SGCD, SGCE, SGCG, SGK1, SGO1, SGO2, SGPP2, SH2B1, SH2B2, SH2D2A, SH3BGR, SHC1, SHFL, SHMT1, SHMT2, SHROOM2, SIAH2, SIDT1, SIGIRR, SIRPA, SIRT2, SKA1, SKA2, SKAP2, SKP1, SKP2, SLAMF7, SLBP, SLC12A4, SLC15A3, SLC16A1, SLC1A4, SLC1A5, SLC22A1, SLC22A5, SLC24A3, SLC25A28, SLC25A3, SLC26A2, SLC27A2, SLC29A1, SLC2A8, SLC30A3, SLC35B1, SLC35D1, SLC46A3, SLC4A10, SLC6A12, SLC6A6, SLC6A8, SLC7A5, SLCO2A1, SLIT2, SLIT3, SLN, SLPI, SMAP2, SMARCA5, SMARCC1, SMC1A, SMC1B, SMC3, SMC4, SMC6, SMOX, SMTN, SNAI2, SNAP25, SNAP91, SNRK, SNRPA, SNRPA1, SNRPB, SNRPB2, SNRPD1, SNRPD2, SNRPD3, SNRPG, SNTB1, SNX10, SNX9, SOCS1, SOCS3, SOD2, SOD3, SORBS1, SORBS3, SORD, SOX3, SOX9, SP100, SP110, SP140L, SPAG5, SPARC, SPARCL1, SPC24, SPC25, SPDEF, SPDL1, SPEG, SPHK1, SPINT2, SPIRE1, SPNS3, SPOCK1, SPON1, SPP1, SPPL2A, SPRY2, SPTAN1, SQLE, SRC, SREBF2, SRI, SRM, SRP14, SRPK1, SRSF1, SRSF2, SRSF3, SRSF7, SSB, SSBP1, SSNA1, SSPN, SSR3, SSRP1, ST14, ST3GAL5, ST6GAL1, ST6GALNAC2, ST8SIA4, STAG1, STAG2, STAG3, STARD4, STARD7, STAT1, STAT2, STAT3, STAT4, STC1, STC2, STIL, STK38, STMN1, STMN3, STOM, STRN, STX4, STX5, SULT2B1, SUMO1, SUN2, SUV39H1, SVIL, SYCP1, SYCP2, SYCP3, SYK, SYMPK, SYNCRIP, SYNE1, SYNE2, SYNGR2, TACC3, TAGLN, TANC2, TAOK1, TAOK2, TAP1, TAP2, TAPBP, TARDBP, TAT, TBCC, TBX21, TBXA2R, TC2N, TCAP, TCF19, TCF7, TCP1, TDO2, TDRD7, TEAD4, TENT5A, TERF1, TERF2, TERF2IP, TERT, TEX12, TF, TFAP2C, TFDP1, TFF1, TFF3, TFPI, TFPI2, TFRC, TGFB1, TGFB2, TGFBI, TGFBR2, TGFBR3, TGM2, TH, THBD, THBS1, THBS2, THBS3, THEMIS, THY1, TIAL1, TIAM1, TIMELESS, TIMP1, TIMP3, TINF2, TIPIN, TJP1, TJP3, TK1, TK2, TKFC, TLE4, TLR8, TM7SF2, TMBIM6, TMEM100, TMEM140, TMEM158, TMEM176A, TMEM176B, TMEM62, TMEM80, TMEM8B, TMEM97, TMEM9B, TMPO, TMPRSS3, TMPRSS6, TMT1B, TNC, TNFAIP2, TNFAIP3, TNFAIP6, TNFRSF11B, TNFRSF12A, TNFRSF1A, TNFRSF1B, TNFRSF21, TNFRSF9, TNFSF10, TNFSF4, TNNC1, TNNC2, TNNI1, TNNI2, TNNT1, TNNT2, TNNT3, TNRC6B, TOB1, TOMM70, TOP2A, TOR1AIP2, TOR1B, TP53, TP53INP1, TPBG, TPD52L1, TPH1, TPM1, TPM2, TPM3, TPM4, TPR, TPSAB1, TPST1, TRA2B, TRAF1, TRAF5, TRAFD1, TRANK1, TRIB1, TRIB2, TRIB3, TRIM14, TRIM21, TRIM22, TRIM25, TRIM26, TRIM28, TRIM29, TRIM38, TRIM5, TRIP13, TRO, TSC1, TSC2, TSPAN1, TSPAN13, TSPAN32, TSPAN4, TSPAN7, TST, TTC13, TTPA, TUBA1A, TUBA4A, TUBB, TUBB4A, TUBB4B, TUBG1, TUBG2, TUBGCP2, TUBGCP3, TUBGCP5, TUBGCP6, TUFM, TXNIP, TXNL4A, TYK2, TYMS, TYR, U2AF1, UBA2, UBA52, UBA7, UBE2C, UBE2D1, UBE2E1, UBE2I, UBE2L3, UBE2L6, UBE2N, UBE2S, UBE2T, UBL3, UBR7, UGDH, UNC13B, UNG, UPB1, UPP1, USH1C, USP1, USP11, USP12, USP18, USP27X, UXS1, VAMP5, VAMP8, VASP, VAT1, VAV2, VBP1, VCAM1, VCAN, VCL, VDAC1, VDAC3, VDR, VEGFA, VEGFC, VIM, VIPR1, VNN1, VNN2, VTN, VWA1, VWA5A, VWF, WARS1, WASL, WDR1, WDR33, WDR89, WDR90, WEE1, WFS1, WIPF1, WNK4, WNT5A, WNT7A, WRAP53, WWTR1, XAF1, XBP1, XCL1, XDH, XPO1, XPOT, XRCC3, XRCC6, YPEL1, YRDC, YWHAE, YWHAG, YWHAH, YWHAQ, ZBP1, ZBTB18, ZBTB32, ZC3HAV1, ZFP36, ZGPAT, ZNF101, ZNF133, ZNF277, ZNF506, ZNF540, ZNF639, ZNF768, ZNFX1, ZNRF1, ZSCAN2, ZW10, ZWILCH, ZWINT, ZYX

Column: 41587_2023_1687_MOESM4_ESM.xlsx-Fraietta_et_al-EARLY_MEMORY_T_CELL
Caption: Cell population gene sets derived from literature
Genes (33): ACBD4, ACTN1, APBA2, CARMIL1, CFAP92, CHMP7, DENND2D, DEPDC7, FCMR, FGD3, GRAP, KCNQ1, LDLRAP1, LEF1, MRM1, NOG, PCYOX1L, PPFIBP2, PRKAR1B, PTPN6, RASGRP2, RIPOR2, SDK2, SERPINF1, SFMBT2, SMAP2, UXS1, VIPR1, WDR89, ZBTB18, ZNF101, ZNF506, ZNF540

Column: 41587_2023_1687_MOESM4_ESM.xlsx-Fraietta_et_al-NON_EXHAUSTED_T_CELL
Caption: Cell population gene sets derived from literature
Genes (16): ADA2, ARMC2, GIMAP7, ITGAM, KLRB1, PLAC8, RCBTB2, SAMD3, SAMHD1, SLC4A10, SPNS3, STOM, TC2N, THEMIS, TXNIP, YPEL1

Column: 41587_2023_1687_MOESM4_ESM.xlsx-Fraietta_et_al-NAiVE_VS_ACTIVATED_TH2_CD4Pos_T_CELL
Caption: Cell population gene sets derived from literature
Genes (26): APP, BIN2, C11orf21, CDC25B, CUL9, DGKD, ECHDC2, FAIM2, FLI1, IFI44, KIT, KLF3, LAIR1, LLGL2, MAP2K5, NDRG2, OSER1, P2RX6, PPFIBP2, SNRK, STMN3, TRIB2, TSPAN32, UBL3, VAT1, ZNF768

Column: 41587_2023_1687_MOESM4_ESM.xlsx-Fraietta_et_al-UNSTIMULATED_VS_STIMULATED_MEMORY_T_CELL
Caption: Cell population gene sets derived from literature
Genes (41): AGO4, BEX4, CDC25B, CNN2, DPEP2, DPYD, ECHDC2, FCMR, FLI1, GPD1L, HFE, HIVEP2, INPP5D, INPP5K, ITGA6, JUN, KLRG1, LDLRAP1, MYO1F, NMT2, NR3C2, PITPNC1, PPP6R2, PRKCH, PRR5, PTPN4, RAP1GAP2, RETREG1, RGS14, SIDT1, SIGIRR, STK38, SUN2, TBCC, TLE4, TMEM80, TMEM9B, TSPAN32, VNN2, ZGPAT, ZNF133

Column: 41587_2023_1687_MOESM4_ESM.xlsx-Fraietta_et_al-RESTING_VS_BYSTANDER_ACTIVATED_CD4Pos_T_CELL
Caption: Cell population gene sets derived from literature
Genes (25): ABLIM1, ACSS1, AGO4, ANXA2R, APBA2, ARHGAP32, CALHM1, CAMK4, GIMAP4, IRAG2, LMF1, MGAT4A, NDRG2, NXF1, PARP8, PECAM1, PLCL2, SCML4, SERINC5, TANC2, TCF7, TNRC6B, USP27X, VNN2, VWA1

Column: 41587_2023_1687_MOESM4_ESM.xlsx-Fraietta_et_al-CONVENTIONAL_VS__EFFECTOR_MEMORY_T_CELL
Caption: Cell population gene sets derived from literature
Genes (27): ABLIM1, ADA2, FAM171A1, FCMR, HERC5, HIVEP2, IFI44, IL16, IL17RA, IL1RN, ITGAM, LEF1, LY9, MAN2B2, MAST3, MATK, MPPE1, MYOF, NFKB2, NMT2, PCSK5, PDE6B, PHF11, PLAC8, PLCL2, REPIN1, UBL3

Column: 41587_2023_1687_MOESM4_ESM.xlsx-Fraietta_et_al-MULTIPOTENT_PROGENITOR_VS_CD4Pos_T_CELL
Caption: Cell population gene sets derived from literature
Genes (49): ABLIM1, ABTB3, ACTN1, ARID5A, ARL4C, ARMCX2, ATP10A, BCL2L11, CAMSAP2, CD200, CD22, CHN1, CRTAM, CRYBG2, DPP4, FAM78A, FOXO1, GRAMD2B, GRAP2, ICAM2, IGF1, IL17RA, KLHDC4, KLRD1, LAIR1, LANCL3, LEF1, LTB, MBNL3, MGAT4A, MYB, NMRK1, NOD1, PECAM1, PEX5, PIK3CD, PIM2, PTPN6, PVR, RIPOR2, ST6GAL1, TBCC, TBXA2R, TLE4, TRAF5, TTC13, VIPR1, ZNRF1, ZSCAN2

Column: 41587_2023_1687_MOESM4_ESM.xlsx-Fraietta_et_al-MEMORY_VS_EFFECTOR_CD8Pos_T_CELL
Caption: Cell population gene sets derived from literature
Genes (20): ARL4C, CA12, CCR7, CD96, DPH5, DUSP12, ENTREP3, EOMES, EVL, GBE1, GSTK1, MLYCD, NCKAP1, PHLDB1, RNASE4, RTKN, SLC12A7, SNRK, TCF7, ZNF274

Column: 41587_2023_1687_MOESM4_ESM.xlsx-Fraietta_et_al-EXHAUSTED_VS_EFFECTOR_T_CELL
Caption: Cell population gene sets derived from literature
Genes (16): ACSL1, ADGRG1, APP, CCRL2, CD22, CD244, DOCK7, EOMES, EVI5, IFIH1, IL1A, NSDHL, PTPN12, TNFRSF4, TNFRSF9, ZNRF1

Column: 41587_2023_1687_MOESM4_ESM.xlsx-Fraietta_et_al-EXHAUSTED_T_CELL
Caption: Cell population gene sets derived from literature
Genes (34): APP, ARHGAP31, BCL2L11, CAVIN3, CCL22, CD109, CD82, CD83, CRTAM, CXCL13, DUSP4, FGGY, GK, GNG4, GNG8, HNF1B, IGF1, IL1A, LTA, MICAL2, MLLT11, NR4A3, PLAGL2, POU2AF1, PPARG, RHOB, SGPP2, SH2D2A, SNX9, SPIRE1, TNFRSF9, TNFSF4, VDR, ZBTB32

Column: 41587_2023_1687_MOESM4_ESM.xlsx-Fraietta_et_al-ACTIVATED_TH2_VS_NAIVE_CD4Pos_T_CELL
Caption: Cell population gene sets derived from literature
Genes (14): CCRL2, CYFIP1, ENOPH1, HBS1L, HSD17B12, KCTD5, MICAL2, MLH1, PRDX3, SDC4, SLC35F2, SPATS2L, TBC1D10B, WDR5B

Column: 41587_2023_1687_MOESM4_ESM.xlsx-Fraietta_et_al-STIMULATED_VS_UNSTIMULATED_MEMORY_T_CELL
Caption: Cell population gene sets derived from literature
Genes (10): DSN1, ELL2, IDH3A, NCKAP1, PRMT5, PRPF4, SDC4, UBE2Z, VDR, ZNF282

Column: 41587_2023_1687_MOESM4_ESM.xlsx-Fraietta_et_al-EFFECTOR_VS_MEMORY_CD8Pos_T_CELL
Caption: Cell population gene sets derived from literature
Genes (18): AURKA, CBX1, CCR2, CD244, CHEK1, EMP1, GABARAPL1, GZMA, GZMK, IQGAP3, KLRG1, LIG1, MCM10, PDCD1, RFC5, SQLE, TSPAN32, VPS45

Column: 41587_2023_1687_MOESM4_ESM.xlsx-Thymic_Atlas-Early_Double_Negative_Cells
Caption: Cell population gene sets derived from literature
Genes (19): ARMH1, CD34, CD7, CD82, CDK6, CKLF, CTHRC1, ETV5, IFITM1, IGLL1, LPAR6, MLLT11, MZB1, RCBTB2, SELL, SERPINB1, SMIM24, SPNS3, TPM4

Column: 41587_2023_1687_MOESM4_ESM.xlsx-Thymic_Atlas-Proliferating_Double_Negative_Cells
Caption: Cell population gene sets derived from literature
Genes (16): ADGRG1, CDK6, DENND10, FXYD2, GON4L, IGLL1, IL7R, JCHAIN, MAD2L2, MAP1A, MT2A, PCGF5, PRPS2, PTCRA, SELL, UHRF1

Column: 41587_2023_1687_MOESM4_ESM.xlsx-Thymic_Atlas-Quiescent_Double_Negative_Cells
Caption: Cell population gene sets derived from literature
Genes (16): ADA, ADGRG1, CD1E, CD7, GALNT2, ID1, IL7R, JCHAIN, LIMS2, LRRC28, MAL, MSI2, PTCRA, SELL, TFDP2, UGT3A2

Column: 41587_2023_1687_MOESM4_ESM.xlsx-Thymic_Atlas-Proliferating_Double_Positive_Cells
Caption: Cell population gene sets derived from literature
Genes (19): ACOT7, ANAPC15, AQP3, CD1A, CD1B, CD1E, CD8A, CD8B, CHRNA3, ELOVL4, HNRNPR, PITPNM2, SH2D1A, SH3TC1, SMC2, SMPD3, TCF7, TTK, UHRF1

Column: 41587_2023_1687_MOESM4_ESM.xlsx-Thymic_Atlas-Quiescent_Double_Positive
Caption: Cell population gene sets derived from literature
Genes (19): AEBP1, AQP3, ARPP21, CD1B, CD38, CD52, CD8A, CD8B, ELOVL4, H1-10, LTB, LYST, NFATC3, PTCRA, RAG1, RAG2, SH3TC1, SIT1, SMPD3

Column: 41587_2023_1687_MOESM4_ESM.xlsx-Thymic_Atlas-NKT_Like_Cells
Caption: Cell population gene sets derived from literature
Genes (18): CCL5, CD44, CD8A, CLEC2B, CST7, GIMAP4, GZMK, GZMM, HSPA1A, HSPA1B, HSPD1, IL32, ITM2C, LITAF, NKG7, PYHIN1, SAMD3, XCL1

Column: 41587_2023_1687_MOESM4_ESM.xlsx-Thymic_Atlas-CD8_T_Cells
Caption: Cell population gene sets derived from literature
Genes (18): ABLIM1, ACTN1, CCR7, CD7, CD8A, CD8B, CHI3L2, CLEC2D, CYTIP, GZMM, IL7R, LRRN3, PDE3B, PECAM1, PIK3IP1, S100B, STAG3, STK17A

Column: 41587_2023_1687_MOESM4_ESM.xlsx-Thymic_Atlas-GNG4_CD8aa_T_Cells
Caption: Cell population gene sets derived from literature
Genes (20): AQP3, CAPZA1, CD2, CD27, CD28, CD8A, ELOVL5, GNG4, IKZF1, LCP2, LEF1, LIMD2, NCOR2, NUCB2, PRKCH, PTPN7, SH2D1A, SH3BGRL3, TOX, XCL1

Column: 41587_2023_1687_MOESM4_ESM.xlsx-Thymic_Atlas-ZNF683_CD8aa_T_cells
Caption: Cell population gene sets derived from literature
Genes (17): ACTN1, CD7, CLEC2D, CPNE7, CTSW, DCXR, ELF1, HCST, ID3, IKZF2, MME, PPP2R5C, RGS2, RTKN2, SMC4, SMIM24, ZNF683

Column: 41587_2023_1687_MOESM4_ESM.xlsx-Thymic_Atlas-CD4_TCells
Caption: Cell population gene sets derived from literature
Genes (20): ABLIM1, ADD3, ARMH1, CAMK4, CHI3L2, CTSL, CYLD, DENND2D, GIMAP7, ID2, IFITM2, IL27RA, ITM2A, NDFIP1, RPL17, SAMD3, SATB1, SCML1, SELL, THOC7

Column: 41587_2023_1687_MOESM4_ESM.xlsx-Thymic_Atlas-CD8_Memory_T_cells
Caption: Cell population gene sets derived from literature
Genes (20): ANXA1, CCL4, CCL5, CD8A, CD8B, COTL1, CRTAM, CST7, CTSW, DUSP2, GZMK, HCST, HLA-DPB1, LYAR, MT2A, NKG7, PTGER4, RGCC, SAT1, ZFP36L2

Column: 41587_2023_1687_MOESM4_ESM.xlsx-Thymic_Atlas-CD4_T_Memory_Cells
Caption: Cell population gene sets derived from literature
Genes (20): ANXA1, AP3M2, ATP5PD, CCR6, CCR7, CD69, GIMAP7, GPR183, GSTK1, IL7R, KLF2, KLRB1, LTB, MAL, RGCC, RORA, RPL36A, SLC2A3, TRAT1, TTC39C

Column: 41587_2023_1687_MOESM4_ESM.xlsx-Thymic_Atlas-Regulatory_T_Cells
Caption: Cell population gene sets derived from literature
Genes (17): BATF, CARD16, CD7, CTLA4, EPSTI1, FOXP3, GBP2, ICOS, IL2RA, IL32, PIM2, PMAIP1, RTKN2, S100A4, TIGIT, TNFRSF18, TNFRSF4

Column: 41587_2023_1687_MOESM4_ESM.xlsx-Thymic_Atlas-Gamma-Delta_T_Cells
Caption: Cell population gene sets derived from literature
Genes (18): ANXA1, ARL4C, CCR9, CD247, FCGRT, ID3, LAT, LIMD2, MLLT11, MYL6B, RTKN2, SELL, SEMA4D, SH3BP5, SMPD3, TDG, TESPA1, TLE5

Column: 41587_2023_1687_MOESM4_ESM.xlsx-Thymic_Atlas-NK_Cells
Caption: Cell population gene sets derived from literature
Genes (20): CCL3, CMC1, CTSW, FCER1G, GNLY, GZMB, GZMH, HOPX, IFITM2, IL2RB, KLRB1, KLRC1, KLRD1, KLRF1, MATK, NKG7, PRF1, TYROBP, XCL1, XCL2

Column: 41587_2023_1687_MOESM4_ESM.xlsx-Thymic_Atlas-Naive_B_Cells
Caption: Cell population gene sets derived from literature
Genes (17): BANK1, BIRC3, CCR7, CD22, CD79A, FCER2, HLA-DPA1, HLA-DQA1, HLA-DQA2, HLA-DQB1, HLA-DRA, HLA-DRB1, HLA-DRB5, LY9, MS4A1, RHOH, TCL1A

Column: 41587_2023_1687_MOESM4_ESM.xlsx-Thymic_Atlas-Mast_Cells
Caption: Cell population gene sets derived from literature
Genes (18): ALOX5AP, CAPG, CNRIP1, CPA3, FCER1G, GATA2, HDC, HPGD, HPGDS, IL33R, LMO4, PLIN2, PRSS57, SAMSN1, SLC18A2, TNFSF10, TPSAB1, TPSB2

Column: 41587_2023_1687_MOESM4_ESM.xlsx-CART_Dysfunction-CAR-T_Dysfunction
Caption: Cell population gene sets derived from literature
Genes (28): AFAP1L2, AHI1, CCL3, CCL4, CD9, CDK6, CSF1, CTSW, DUSP4, GNLY, GZMB, HAVCR2, ID3, IL2RA, KLRB1, KLRC1, KLRC2, KLRD1, LAYN, LYST, PHLDA1, PLS3, RBPJ, RGS16, SOX4, SRGAP3, TNFRSF18, TNFRSF9

Column: 41587_2023_1687_MOESM4_ESM.xlsx-CD28z_Tonic_signaling-CAR28z_tonic_signaling
Caption: Cell population gene sets derived from literature
Genes (33): AHR, BCL6, CCL5, CCR4, CCR5, CCR6, CCR7, CD247, CD27, CD3E, CD40LG, CD69, CD8A, CEMIP2, CTLA4, FAS, FOXO1, HMGB1, ICOS, IFNA1, IFNAR1, IFNG, IKZF2, IL18RAP, IL7R, JAK3, RGS16, RUNX2, SRP14, STAT3, TBX21, TGFBR2, TNFSF10
